Paper: PMC12459491
Source: Rummagene, which extracts columns of genes from supplementary tables. Genes are given as human symbols even where the study used another organism, and not in the table's order.

Column: medi-104-e44795.nxml-Table_1-ProbeID; medi-104-e44795.nxml-Table_1-Gene
Genes (11): CEACAM6, MRE11, H2BC12, SIRT1, NR6A1, RARG, H2AC6, LUC7L2, KAT5, LRP1, H4C8

Column: medi-104-e44795.nxml-Table_2-Gene
Genes (14): SLC16A4, UNC119B, LRP1, TEAD1, CENPA, SIRT1, OSBP2, CEACAM6, KPNA4, ATXN7, KAT5, KRAS, CREBBP, GPM6A

Column: medi-104-e44795.nxml-Table_3-Gene
Genes (27): UNC119B, GPM6A, ARF1, AXIN1, SLC16A4, CHAD, OSBP2, TFEB, YTHDF2, STK11, PIK3C3, TP53, RARG, PAX6, NMNAT1, FIS1, KAT5, RUNX2, ALDOB, KAT2A, DCBLD1, TRAP1, NR4A3, LUC7L2, CEACAM6, ATXN7, LRP1

Column: medi-104-e44795.nxml-Table_3-Outco_ID
Genes (29): PIK3C3, TFEB, ARF1, LRP1, NR4A3, FIS1, KAT5, ALDOB, KAT2A, PAX6, ATXN7, TP53, GPM6A, CREBBP, YTHDF2, DCBLD1, OSBP2, STK11, AXIN1, RUNX2, LUC7L2, SHMT2, TRAP1, ACSF2, SLC16A4, UNC119B, NMNAT1, RARG, CEACAM6
